Paper: PMC10935026
Gene lists read by software from the paper's tables and supplementary files (Rummagene). Names were converted to human gene symbols, whatever the organism studied; row order is not kept.

Column: mmc2.xlsx-Figure_7B-Relative_mRNA_level
Genes (6): UQCRC1, HMOX1, SOD2, GPX1, CAT, SOD1
